Gene lists read by software from the paper's tables and supplementary files (Rummagene). Names were converted to human gene symbols, whatever the organism studied; row order is not kept.

Genes (6): ACE2, IL18, RPL32, RPS18, IL6, IL6R
Column: etm-21-05-09916.nxml--Unnamed_0
Caption: served as reference genes in the present study. The primer sequences are presented in **Table I**  Primers used for reverse transcription-quantitative PCR amplificationGeneACE2IL-6IL-6RIL-18TNF-αRPL32RPS18

Paper: PMC8005676
